Paper: PMC10681948
Source: Rummagene, which extracts columns of genes from supplementary tables. Genes are given as human symbols even where the study used another organism, and not in the table's order.

Column: main.nxml--Receptors; mmc1.docx-1-Receptor; mmc1.docx-3-Receptor_or_average; mmc1.docx-4-Receptor
Caption: that BSG, ASGR1, KREMEN1, AXL, and TFRC are receptors for the SARS-CoV-2 spike protein (**Table 2**)  The receptors of the SARS-Cov-2 spike protein and the structure information of their receptorsACE2ASGR1AXLBSGKREMEN1TFRC
Genes (6): AXL, BSG, TFRC, KREMEN1, ASGR1, ACE2
